Paper: PMC3629138 (part 2 of 8)
Source: Rummagene, which extracts columns of genes from supplementary tables. Genes are given as human symbols even where the study used another organism, and not in the table's order.

Column: pone.0061975.s004.xls-DEG_T1-Ensembl_gene
Caption: transcripts downregulated. At T3 we observed a balance with 49% of downregulation (Table 1, **Table S3**)  Differentially Expressed Genes. (XLS)  Click here for additional data file
Genes (1917): AAAS, AARD, AARS1, AASDHPPT, ABCC3, ABCD3, ABCF3, ABHD10, ABHD11, ABHD15, ABHD18, ABHD8, ABL1, ABRAXAS1, ABTB2, ACAD10, ACAD8, ACAP2, ACOD1, ACOX3, ACSL1, ACSS2, ACTL6A, ACTN4, ACTR3B, ACVR1, ADA, ADAMDEC1, ADAT1, ADCK1, ADCK2, ADGRE1, ADHFE1, ADM, ADO, ADORA2A, ADPRH, ADRA1B, ADSL, AFG3L2, AGAP2, AGAP6, AGAP9, AGGF1, AGO1, AGO4, AGPS, AGTPBP1, AHCTF1, AIFM1, AIM2, AK4, AKAP1, AKAP11, AKAP5, AKR1C4, AKTIP, ALDH3A2, ALDH9A1, ALG14, ALG3, ALKBH3, ALMS1, AMACR, AMIGO2, ANAPC5, ANGEL1, ANGEL2, ANKMY2, ANKRA2, ANKRD44, ANKS1A, ANKZF1, ANLN, ANO5, ANP32B, ANXA3, AP1S1, AP2A2, AP3M1, AP4E1, APAF1, APBB1IP, APEX2, APH1B, APOBEC3A, APOL6, APPBP2, APPL2, AQP9, ARAP1, ARB2A, AREG, ARFGEF2, ARFIP2, ARHGAP1, ARHGAP11A, ARHGAP12, ARHGAP18, ARHGAP19, ARHGAP35, ARHGEF12, ARHGEF18, ARHGEF3, ARHGEF40, ARHGEF6, ARHGEF9, ARID1A, ARID4A, ARL3, ARL5A, ARL5B, ARRDC1, ARV1, ASB13, ASF1A, ASH1L, ASH2L, ASXL2, ATAD2, ATAD2B, ATE1, ATF1, ATF7, ATF7IP, ATG16L1, ATG2B, ATG4B, ATG4C, ATG9A, ATM, ATMIN, ATOSA, ATP6V0A1, ATPAF2, ATPSCKMT, ATRIP, ATXN2, ATXN7L1, ATXN7L3, AUH, AURKA, B3GAT2, B4GALT1, B4GALT5, BAALC, BAG4, BAHD1, BAP1, BASP1, BAZ1B, BCKDK, BCL2A1, BCL2L1, BCL2L14, BCL7A, BCL9, BCS1L, BHLHE22, BHLHE41, BICD2, BIRC2, BIRC3, BLOC1S2, BLTP2, BLZF1, BMAL1, BMI1, BMP4, BPNT1, BRCC3, BRD8, BRF1, BRI3BP, BRPF1, BRWD1, BTBD1, BTBD3, C11orf21, C16orf86, C17orf58, C1orf21, C2CD2, C2CD5, C2orf66, C2orf92, C4B, C6orf136, C9, C9orf153, C9orf72, C9orf78, C9orf85, CA5B, CABIN1, CALHM2, CALML4, CAMK1G, CAMK2G, CAMKK1, CAPN3, CAPN7, CAPNS2, CAPRIN2, CARD6, CARD9, CASD1, CASP2, CASP5, CASP6, CASP9, CASS4, CBL, CBX5, CCAR1, CCDC142, CCDC179, CCDC69, CCDC7, CCDC91, CCL1, CCL20, CCL8, CCNB2, CCNE1, CCNG2, CCNH, CCNY, CCR1, CCR7, CCRL2, CCSAP, CCSER1, CD180, CD200R1, CD2BP2, CD33, CD38, CD44, CD80, CDC123, CDC40, CDC42EP3, CDC6, CDCA4, CDCA7L, CDCP1, CDK10, CDK13, CDK19, CDK8, CDKL5, CDKN2A, CDKN2AIP, CEBPA, CEBPE, CEBPG, CEMIP, CENPC, CENPM, CENPN, CEP192, CEP295NL, CEP41, CEP44, CEP63, CEP78, CEP83, CEPT1, CERK, CES2, CFAP20, CFAP298, CFAP70, CFAP99, CFB, CFLAR, CHD1, CHD8, CHKA, CHST12, CIAO2A, CIITA, CILK1, CIPC, CISH, CKAP2, CKAP5, CLCF1, CLEC2D, CLEC4E, CLEC5A, CLIP4, CLNS1A, CLP1, CLPB, CLPX, CLUH, CMAS, CMPK2, CNBP, CNKSR3, CNOT11, CNOT7, CNOT8, COA4, COA7, COA8, COBLL1, COG1, COG2, COG4, COG7, COG8, COLGALT1, COPS3, COQ9, CORO1A, COX15, CPNE8, CPOX, CPPED1, CPSF1, CPSF4, CPSF4L, CPT2, CRAMP1, CRIPT, CRLS1, CRTC3, CRYZL1, CSF2, CSF3, CSNK1E, CSNK2A1, CSRP2, CSTF1, CTCF, CTDSP1, CTDSPL, CTDSPL2, CTHRC1, CTNNAL1, CTNS, CTR9, CTSC, CTTNBP2, CUTC, CXCL1, CXCL10, CXCL11, CXCL2, CXCL3, CXCL8, CXCL9, CXCR1, CXXC1, CYB561D1, CYB5R2, CYBC1, CYP27B1, CYP2R1, CYP7B1, CYREN, CYRIA, CZIB, DAAM1, DAB2, DAGLB, DALRD3, DAPP1, DBF4, DBR1, DBT, DCAF12, DCAF5, DCAF7, DCPH1, DCTPP1, DCUN1D2, DCUN1D4, DCUN1D5, DDI2, DDIAS, DDIT4, DDX11, DDX20, DDX42, DDX60, DDX60L, DEF8, DELE1, DENND10, DENND4A, DENND4C, DENND5A, DEPTOR, DGCR2, DGKZ, DGLUCY, DHRS13, DHX29, DHX32, DHX33, DHX35, DHX40, DHX57, DHX58, DHX8, DIS3L, DKC1, DLG1, DMAC2, DMAP1, DNAJB2, DNAJC11, DNAJC16, DNAJC30, DNAJC6, DNMBP, DNMT1, DNTTIP1, DOCK10, DOCK11, DOCK4, DOK1, DOK2, DPH6, DPM2, DPYS, DR1, DRAM1, DSN1, DTL, DTNBP1, DUSP18, DUSP5, DUSP6, DUSP7, DYNLL1, DYRK2, DZIP3, EAPP, EBI3, ECI2, EDEM2, EDN1, EEF1E1, EEF2KMT, EEFSEC, EEIG2, EFL1, EFNA4, EGLN1, EGR2, EHD1, EHMT2, EIF2AK1, EIF2AK2, EIF2AK4, EIF2B2, EIF3G, EIF4EBP1, EIF4EBP2, EIF4ENIF1, ELAC2, ELAVL2, ELMOD3, ELOF1, ELOVL1, ELOVL7, ELP3, ELP4, EMC8, ENTR1, EPN2, ERCC2, ERCC3, ERCC4, ERCC5, ERCC6, ERCC6L2, ERCC8, EREG, ERI1, ERLIN1, ERRFI1, ESCO1, ESS2, ETS2, ETV3L, ETV7, EVI2B, EVI5, EVI5L, EXOC6, EXOSC2, EXT1, EZH2, F3, F8, FAABTP, FAM110A, FAM117A, FAM186B, FAM193B, FAM199X, FAM217B, FAM219B, FAM76A, FAM78A, FAN1, FANCA, FANCG, FANCM, FAR1, FBXL20, FBXO21, FBXO25, FBXO3, FBXO31, FBXO45, FBXW2, FBXW8, FCHO1, FCHO2, FDFT1, FECH, FFAR2, FFAR4, FGD4, FGD5, FHL3, FIG4, FIP1L1, FIRRM, FJX1, FKBP15, FLAD1, FLI1, FNBP1L, FOCAD, FOXJ2, FOXJ3, FOXK1, FOXK2, FOXN2, FOXN3, FOXQ1, FRMD4A, FRMD7, FSD1L, FST, FXN, FXYD6, FXYD6-FXYD2, FYB1, FYB2, FZD2, FZD3, GABPA, GADD45A, GALNT3, GANC, GAPVD1, GARIN5A, GARRE1, GAS2L1, GASK1B, GATAD1, GATAD2B, GATB, GATD1, GATD3, GBA2, GBP2, GBP3, GBP4, GBP5, GBP7, GCH1, GCKR, GCN1, GCNT1, GCNT4, GCOM1, GDE1, GDNF, GET1, GFOD1, GFRA2, GGA2, GGA3, GGPS1, GID4, GID8, GIT1, GIT2, GJB2, GLCE, GLG1, GLRX2, GLRX5, GLT8D1, GLYATL1B, GMCL1, GMCL2, GMPS, GNA11, GNG2, GNL1, GNPDA2, GOLGA8N, GOLPH3L, GORASP1, GOT1, GOT2, GP1BA, GPAA1, GPATCH11, GPATCH8, GPBP1, GPBP1L1, GPC3, GPD1L, GPER1, GPHN, GPR146, GPR157, GPR21, GPR31, GPR34, GRAMD1A, GRAMD2B, GRAP, GRB10, GREB1L, GREM1, GRK6, GRPEL1, GSE1, GSKIP, GTF3C1, GTF3C2, GTF3C5, GTPBP1, GTPBP8, GUCY1A1, GUCY1B1, GXYLT1, GZF1, GZMB, H1-4, H2AC7, H4C16, HACD2, HAPLN3, HAVCR2, HCCS, HDAC3, HDAC5, HEATR3, HEATR5A, HECTD1, HECTD3, HELZ, HELZ2, HERC1, HERC5, HERC6, HES1, HES4, HGH1, HHEX, HIF1AN, HILPDA, HIPK1, HIVEP1, HIVEP2, HIVEP3, HLA-DOB, HMBS, HMGB3, HMGCL, HMGN2, HMOX2, HNRNPUL1, HOMER1, HOMER2, HOOK3, HPS4, HRH4, HS3ST3B1, HS6ST2, HSF2, HSPA14, HTR2C, HVCN1, HYAL2, HYCC1, ICAM1, ICMT, ICOS, IDO1, IDO2, IFFO1, IFI27, IFI35, IFI44, IFI44L, IFIH1, IFIT1, IFIT2, IFIT3, IFIT5, IFITM1, IFITM3, IFNB1, IFNG, IFNGR1, IFNL1, IFNL2, IFNL3, IFT38, IFT46, IFT52, IFT56, IFTAP, IGF1R, IK, IKZF5, IL10, IL12A, IL12B, IL13, IL15, IL15RA, IL16, IL18RAP, IL1A, IL1B, IL23A, IL27, IL27RA, IL2RA, IL36G, IL36RN, IL6, IL7R, IMP3, IMPACT, IMPDH2, INAFM2, INCA1, INCENP, ING1, ING4, INHBA, INIP, INO80E, INPP5B, INPP5D, INPP5F, INPPL1, INSYN2A, INTS10, INTS3, INTS4, INTS8, INTS9, IPO8, IPO9, IRAG2, IRAK2, IRAK4, IRF1, IRF2BP2, IRF5, IRF7, IRF8, IRS1, ISG15, ISG20, ISG20L2, ITGA11, ITGB8, ITPRID2, ITPRIPL1, ITSN1, IVD, JKAMP, JMY, KANK1, KAT6B, KAT7, KAT8, KCNA3, KCNE3, KCNJ2, KCNK6, KCTD18, KCTD2, KCTD7, KDM3A, KDM3B, KDM4A, KIAA0232, KIAA0513, KIAA0586, KIAA1143, KIAA2013, KIF11, KIF16B, KIR3DL2, KLF16, KLF7, KLHDC2, KLHDC3, KLHL15, KLHL18, KLHL20, KLHL24, KLHL8, KMO, KMT5A, KNOP1, KNTC1, KRTAP19-5, KRTAP23-1, KTI12, KYNU, L3MBTL2, LAMA2, LAMA3, LAMP3, LAMTOR1, LARP1, LARP7, LASP1, LBR, LCP2, LDB1, LDLRAD3, LDLRAP1, LGALS16, LGALSL, LIF, LIFR, LILRA5, LILRB2, LIMK1, LIMS3, LMBR1L, LMBRD1, LNPEP, LPAR1, LRP12, LRRC25, LRRC27, LRRC32, LRRC37A3, LRRC8B, LRRC8D, LRRK2, LSM1, LTA, LTB4R, LTBR, LTN1, LTV1, LUC7L2, LUZP1, LZTFL1, MACC1, MACROH2A1, MADD, MALSU1, MAML2, MAMLD1, MAN1A2, MAN1B1, MAN1C1, MANBA, MAP1A, MAP2K5, MAP2K6, MAP3K1, MAP3K3, MAP4K4, MAPK14, MAPKAPK3, MARCHF4, MARCHF8, MARF1, MARS2, MARVELD1, MAST3, MASTL, MAZ, MBD4, MBNL2, MBTD1, MCM3AP, MCM6, MCM7, MCM9, MCOLN2, MCPH1, MCTP2, MEAF6, MED23, MED31, MED8, MEF2D, MEFV, MEN1, MERTK, METAP1, METTL14, METTL15, METTL16, METTL23, METTL5, MEX3B, MFF, MFHAS1, MFNG, MFSD2A, MGA, MGAM, MGAM2, MICAL2, MICALL1, MID1IP1, MID2, MIF4GD, MINDY2, MINPP1, MIS18A, MIS18BP1, MISP3, MKKS, MKRN2, MLYCD, MMP20, MMP7, MMS22L, MOCS2, MOGS, MPHOSPH10, MPRIP, MPV17L2, MPZ, MRFAP1, MRM2, MRPL10, MRPL16, MRPL2, MRPL34, MRPL37, MRPL4, MRPL49, MRPL57, MRPL58, MRPL9, MRPS12, MRPS2, MRPS23, MRPS30, MRPS7, MRRF, MRTFB, MRTO4, MS4A2, MS4A4E, MS4A7, MSANTD4, MSH3, MSL1, MSL3, MSX1, MTA1, MTA2, MTARC1, MTCL2, MTDH, MTF2, MTFMT, MTFR1L, MTFR2, MTHFD1, MTHFR, MTMR1, MTMR10, MTMR12, MTPAP, MTRF1, MX1, MX2, MYO10, MYO1A, MYORG, N4BP2L1, NAA16, NAA35, NAA40, NAE1, NAF1, NAGPA, NAIP, NAMPT, NARS2, NAT9, NBR1, NCAPD2, NCKAP1L, NCOR1, NDC1, NDP, NDRG2, NDUFA5, NDUFAF6, NDUFB10, NDUFB4, NDUFS3, NDUFV3, NEDD4L, NEK9, NELFB, NET1, NEURL3, NFATC3, NFE2L1, NFKB1, NFKB2, NFKBIZ, NFRKB, NFS1, NFXL1, NFYB, NGLY1, NHLRC2, NHLRC3, NINJ1, NIPA1, NIPAL2, NIPBL, NISCH, NLK, NLRC4, NLRP2, NMD3, NMNAT3, NOCT, NOL6, NPAT, NPRL3, NR2C1, NR4A3, NRBF2, NRG4, NRP2, NSD1, NSF, NSL1, NT5C3A, NT5DC1, NT5DC2, NTMT1, NUAK1, NUDT21, NUDT22, NUDT6, NUDT9, NUFIP2, NUP155, NUP37, NUP85, NXN, NXPE3, NXPH3, OAS2, OASL, OCLN, OPTN, OR10H5, OR2T6, OR6A2, ORAI3, ORC2, ORC4, ORC5, ORC6, ORMDL3, OSBPL11, OTUB1, OTUD6B, OTULINL, OXA1L, OXGR1, OXR1, P2RX4, P2RX7, P2RY1, P2RY11, P2RY14, P3H1, PAAF1, PABIR1, PAK1, PALD1, PANX1, PAQR3, PAQR4, PARD3, PARG, PARN, PARP1, PARP14, PARP16, PARP2, PARPBP, PATL2, PATZ1, PBX3, PCCA, PCDH9, PCGF1, PCID2, PCMTD2, PCTP, PDCD4, PDCD7, PDE1B, PDE4B, PDE4DIP, PDGFB, PDGFRL, PDHB, PDK2, PDLIM2, PDPR, PDS5A, PDS5B, PDSS1, PDSS2, PDZD8, PELI1, PELP1, PEX5, PFKFB3, PGAP1, PGP, PGRMC2, PHACTR1, PHAF1, PHETA1, PHF10, PHF12, PHF19, PHF21A, PHF23, PHF6, PHF7, PHKB, PHKG2, PHLDB1, PHTF1, PI4K2B, PIAS1, PIAS2, PIAS3, PICK1, PIGF, PIGS, PIK3C2A, PIK3CD, PIK3CG, PIK3R1, PIK3R4, PIKFYVE, PIM1, PIP4K2A, PIP4K2C, PIP4P1, PIP4P2, PISD, PITHD1, PKIB, PLA1A, PLA2G15, PLA2G4C, PLAT, PLAU, PLAUR, PLEKHA2, PLEKHF2, PLK1, PLPP6, PLS3, PLSCR1, PLXNB2, PLXNC1, PLXND1, PMAIP1, PMS1, PMS2, PNPLA6, POFUT3, POGK, POLA1, POLA2, POLD3, POLDIP2, POLE3, POLR1E, POLR2B, POLR2C, POLR2D, POLR2H, POLR3B, POMK, POMT2, POPDC2, PPIE, PPIL1, PPIL2, PPIL3, PPIL4, PPM1A, PPM1G, PPM1K, PPM1L, PPM1M, PPME1, PPP1CC, PPP1R12B, PPP1R21, PPP1R26, PPP2R5A, PPP2R5C, PPP2R5D, PPP2R5E, PPP5C, PPP6R1, PRDM8, PREB, PRKACA, PRKACB, PRKAR2B, PRKDC, PRMT5, PRODH, PROSER1, PROSER3, PROZ, PRPF19, PRPF4, PRPSAP1, PRPSAP2, PRR11, PRSS23, PRXL2B, PSD3, PSD4, PSIP1, PSMD5, PSMG3, PTAFR, PTDSS1, PTGER3, PTGER4, PTGES2, PTGFRN, PTGR1, PTGR3, PTGS1, PTGS2, PTK2B, PTP4A1, PTPA, PTPMT1, PTPN6, PTPN7, PTPN9, PTPRE, PTPRO, PTTG2, PTX3, PUDP, PUS7L, PWP2, PWWP3A, PXK, PXMP4, PXN, PYCR2, QNG1, QRICH1, QSER1, RAB11FIP2, RAB11FIP4, RAB12, RAB14, RAB15, RAB28, RAB34, RAB40C, RAB4A, RABGAP1, RABL6, RAD17, RAD50, RAD52, RAD54L2, RAE1, RALGAPA1, RANBP3L, RANBP6, RANBP9, RAP2C, RAPGEF2, RARA, RASA1, RASL11A, RASSF1, RBL1, RBM26, RBMS2, RBPJ, RBSN, RCBTB1, RCHY1, REEP4, REL, RELL2, RELT, RETREG1, RETREG2, RETREG3, REV1, REV3L, RFC3, RFC4, RFK, RFT1, RFWD3, RFX7, RFX8, RFXAP, RGL1, RGP1, RGS1, RGS14, RGS16, RGS18, RGS19, RHCG, RHNO1, RHOBTB2, RHOT1, RIC1, RIGI, RIN3, RIOX2, RIPK1, RIPK2, RIPOR1, RMDN2, RMND1, RMND5B, RNASEL, RND1, RNF125, RNF126, RNF144B, RNF168, RNF19A, RNF213, RNF217, RNF220, RNF26, RNF38, RNF41, RNF6, RNF7, RNF8, RNGTT, RNMT, ROGDI, RP9, RPA1, RPP25, RPP30, RPRD2, RPS6KC1, RRP12, RRP1B, RRS1, RSAD1, RSAD2, RSKR, RUFY1, RUMY4, RXRA, RYK, SACM1L, SAE1, SAP130, SARS1, SART3, SASH3, SC5D, SCAI, SCAMP1, SCAMP2, SCIMP, SCIN, SCN3A, SCN9A, SCOC, SCRN1, SDC4, SEC16A, SEC24D, SEH1L, SELPLG, SEMA3D, SEPHS1, SERPINA1, SERPINB1, SERPINB2, SERPINB7, SERPINB9, SET, SETD2, SETD7, SETDB1, SF3A3, SFXN1, SGPP2, SH3BP1, SHCBP1, SHPK, SHPRH, SIAH2, SIK2, SIN3A, SIPA1, SIRAL1, SIRPB2, SKP2, SLAMF1, SLAMF7, SLAMF8, SLBP, SLC12A4, SLC19A1, SLC1A3, SLC1A5, SLC20A1, SLC22A2, SLC22A5, SLC25A17, SLC25A19, SLC25A20, SLC25A29, SLC25A30, SLC25A36, SLC25A40, SLC25A43, SLC27A1, SLC27A3, SLC29A3, SLC2A6, SLC2A8, SLC30A4, SLC35A1, SLC35A5, SLC35B4, SLC35C1, SLC35D4, SLC35E1, SLC36A1, SLC38A12, SLC38A7, SLC38A9, SLC39A10, SLC39A8, SLC46A3, SLC49A4, SLC60A2, SLC61A1, SLC6A12, SLC7A2, SLC7A5, SLC7A6, SLC7A6OS, SLC9A6, SLCO2B1, SLCO4A1, SLF1, SLF2, SLFN11, SMAD2, SMAD5, SMARCA2, SMARCAD1, SMARCAL1, SMARCC2, SMARCD2, SMARCE1, SMC2, SMC3, SMG6, SMG8, SMIM1, SMIM15, SMIM26, SMN1, SMPD2, SNAI1, SNAPC2, SNRNP40, SNRPA, SNX10, SNX12, SNX17, SNX2, SNX29, SNX30, SNX33, SNX5, SNX8, SOCS3, SOCS4, SOCS5, SOS2, SP1, SP110, SP140, SP3, SPAG5, SPAG9, SPAST, SPATS2, SPECC1, SPINT1, SPOP, SPOPL, SPPL3, SPRED2, SPRY1, SPSB1, SRBD1, SRC, SREBF1, SRRD, SRSF9, SSH2, SSRP1, ST14, ST6GAL1, ST6GAL2, ST6GALNAC4, ST8SIA6, STAM, STARD3, STARD5, STARD7, STAT4, STAT5A, STEAP1, STIM2, STIP1, STK11, STK11IP, STK38, STN1, STRADB, STRIP2, STRN, STX11, STX7, STXBP2, SUCLA2, SUCNR1, SUDS3, SUFU, SULF2, SUPT16H, SYK, SYNJ1, SYT17, TAB1, TAC3, TACC3, TACO1, TADA2B, TADA3, TAL1, TANGO2, TANGO6, TAOK2, TAP1, TARBP2, TAS2R31, TASOR, TATDN3, TBC1D14, TBC1D25, TBCK, TBP, TCAF1, TCEAL1, TCEAL8, TCF20, TCP11L1, TCTN3, TDP1, TDRD7, TDRKH, TEDC1, TERF2, TESK1, TEX14, TEX2, TEX261, TFB1M, TFB2M, TFCP2, TGFBR1, TGFBR2, TGFBRAP1, THADA, THAP11, THAP12, THAP6, THEMIS2, THOC1, THOC3, THOC5, THUMPD3, THYN1, TIGAR, TIMM21, TIMM22, TIMM9, TIPE2, TK2, TLR1, TLR3, TM6SF1, TMCC2, TMEM102, TMEM106B, TMEM130, TMEM164, TMEM168, TMEM170B, TMEM183A, TMEM203, TMEM209, TMEM216, TMEM217, TMEM42, TMEM45B, TMEM64, TMEM68, TMEM69, TMEM97, TMIGD3, TMLHE, TMPO, TMPRSS13, TMT1A, TMTC3, TMUB1, TNC, TNF, TNFAIP2, TNFAIP3, TNFAIP6, TNFAIP8, TNFRSF11A, TNFRSF4, TNFRSF9, TNFSF10, TNFSF13B, TNFSF15, TNFSF18, TNFSF8, TNFSF9, TNIP1, TNIP2, TNIP3, TNRC18, TNRC6A, TNRC6B, TOB1, TOE1, TOP3A, TOPBP1, TOR1A, TP53, TP53RK, TPRG1L, TPRN, TPX2, TRAF1, TRAM2, TRAPPC8, TRDN, TRERF1, TRIM25, TRIM27, TRIM31, TRIM37, TRIM68, TRIM69, TRIP10, TRMO, TRPA1, TRRAP, TRUB1, TRUB2, TSC1, TSLP, TSN, TSR3, TST, TTC3, TTC31, TTC32, TTC7A, TTC9C, TTLL12, TTLL4, TTYH2, TUBB2A, TUBGCP3, TUBGCP4, TULP3, TWF2, TXNDC15, TYW1, UAP1L1, UBA3, UBA5, UBAC1, UBAP2L, UBE2G1, UBE2W, UBE4B, UBL4A, UBN1, UBOX5, UBR5, UBTF, UBXN2B, UFL1, UMPS, UNC119, UNC119B, UNC13D, UNC5C, UNG, UPF2, UQCC1, URI1, USP10, USP12, USP18, USP22, USP28, USP32, USP4, USP48, USP8, USPL1, UST, UTP11, UTP14A, UTP4, UVRAG, VASH1, VAV3, VCAN, VCL, VDAC3, VEGFC, VIPAS39, VPS11, VPS26B, VPS45, VSIR, VWA8, VWC2, WARS1, WASHC2A, WDHD1, WDPCP, WDR37, WDR73, WDR77, WDR81, WDR82, WDR91, WEE1, WHR1, WIPF1, WIPI1, WIPI2, WRN, WSCD1, WTAP, WWP1, XAF1, XBP1, XPA, XPO1, XPO4, XPO7, XPOT, XRN1, YARS2, YDJC, YEATS4, YLPM1, YPEL2, YTHDF1, YTHDF2, YWHAH, ZBED5, ZBTB1, ZBTB14, ZBTB37, ZBTB4, ZBTB43, ZBTB44, ZBTB48, ZBTB7B, ZC3H12C, ZC3H14, ZC3H8, ZC3HAV1, ZC3HAV1L, ZCCHC2, ZCCHC7, ZCCHC9, ZDHHC7, ZFAND1, ZFAND2B, ZFAND5, ZFAT, ZFP30, ZFP41, ZFP64, ZFP69, ZFYVE19, ZHX2, ZMAT3, ZMYM1, ZMYM2, ZMYM3, ZMYM6, ZMYND19, ZMYND8, ZNF106, ZNF146, ZNF175, ZNF181, ZNF182, ZNF211, ZNF217, ZNF26, ZNF266, ZNF268, ZNF317, ZNF318, ZNF35, ZNF384, ZNF41, ZNF439, ZNF473, ZNF484, ZNF511, ZNF528, ZNF544, ZNF559, ZNF564, ZNF57, ZNF571, ZNF577, ZNF584, ZNF593OS, ZNF609, ZNF629, ZNF630, ZNF641, ZNF652, ZNF664, ZNF689, ZNF700, ZNF701, ZNF718, ZNF736, ZNF740, ZNF768, ZNF777, ZNF791, ZNF808, ZNF816, ZNFX1, ZW10, ZXDC, ZYG11B
